Paper: PMC12369749
Gene lists read by software from the paper's tables and supplementary files (Rummagene). Names were converted to human gene symbols, whatever the organism studied; row order is not kept.

Column: cm9-138-1904.nxml-Table_1-Targets
Genes (5): IDH1, FGFR2, EGFR, RET, ERBB2
